Source: Rummagene, which extracts columns of genes from supplementary tables. Genes are given as human symbols even where the study used another organism, and not in the table's order.

Genes (9): ACTB, GAPDH, HSPD1, MRPL10, PPIA, RPL13A, RPS26, SDHA, TBP
Column: pone.0219440.s004.docx-0-Corr_Matrix; pone.0219440.s003.docx-0-Corr_Matrix
Caption: the linearized Cq values of all genes and samples (Fig 4, S3 Table and **S4 Table**)  Pearson’s correlation matrix for the spinal cord.(DOCX)  Click here for additional data file

Paper: PMC6650036
